Gene lists read by software from the paper's tables and supplementary files (Rummagene). Names were converted to human gene symbols, whatever the organism studied; row order is not kept.

Genes (212): SAXO2, SMC6, ZP3, ZDHHC14, NKAIN1, SDCCAG8, FN3K, PDZD7, TTLL6, CSGALNACT2, CHST8, NPIPB2, CACNA1E, GPRIN3, KCNMA1, ZDHHC2, PPFIA1, ARHGAP31, SPATA7, ARL17B, STOX1, MAP3K20, ACYP2, GOLGA6L10, CD151, PACRG, ZNF107, LARS1, ITPR2, ZDHHC21, PCOLCE2, KCNK10, ARL17A, IFT88, NCALD, IQCB1, STON1-GTF2A1L, ZNF124, EPHA5, NMRK1, XKR9, ZNF804B, PRH1, ZNF320, CACNB2, NKAIN4, BOC, INPP4B, TMEM220, RASA3, INPP1, FOXN2, MARK3, PCDHA9, RALGPS2, KLRC1, TAFA2, SNX19, LRRC37A2, TRPM3, GPR155, CLHC1, FEZ2, RCBTB1, TBC1D3D, PCM1, LIAT1, WBP2NL, SOBP, TBCE, COL19A1, PLEKHH2, TSBP1, FBXO7, RNASEH2B, DDX11, ABLIM1, CCDC32, EFHB, ZNF93, TXNL4B, NID2, HLA-DOB, AS3MT, ZFP30, PTK2, GNG12, KCNMB2, DPYSL5, SLC2A9, KLRC2, BMP8A, ITGB3BP, RPN1, CR1, CORO7, ZNF385D, HP, CCSER1, NIPAL3, PILRB, PABPC1L, RAB3IP, PTPRJ, FHIP1A, PRSS55, ZNF100, RIMOC1, GNPTAB, MAP2K5, ELF3, ZNF534, ST6GAL1, NUP42, ASB5, AKNA, ERAP2, MFAP3, PLD5, COLEC11, GLIPR1L2, PRICKLE1, CACNA2D3, LINS1, RASGEF1C, PWP2, MAEL, CILK1, COMMD6, KNOP1, SLC36A1, CLVS1, TTC23, SYN3, RHD, LRRK1, PACSIN2, KLRC3, VPS53, NOS1, RGR, TOGARAM2, KCNG4, TDRD6, LRRC37A, GOLGA8B, LUC7L2, MCF2L2, STIM1, KLHDC4, DGKB, BTN2A2, LRRIQ3, NTN4, GPNMB, PM20D1, FSHR, ACER3, LHPP, ITGA8, ADAMTS7, DOCK9, FAM153A, ZC3H7B, GALC, ATG10, COL28A1, FHL3, ADGRB3, MTUS1, RNF175, GSN, SCN9A, CD46, DRC8, PDE9A, TTC3, BBS9, APIP, MYRFL, C12orf60, AMZ1, DNER, GHR, IFT38, DBF4B, HTRA1, FIGN, CCDC163, KANSL1, SIRAL2, CERS5, XRRA1, EFCAB13, F11R, GSTO2, HLA-DMA, SPATA1, SNX8, CCDC122, DRC4, NEDD9, UGGT2, ZSCAN26, EVI5L, AFAP1, CENPP, GSTM5, STK33, APOLD1, TTC39C, KIF1B
Column: media-2.xlsx-Data_S15-OPC

Genes (220): KLRC1, MRAS, MSH3, LRRC37A, PPFIA1, SVEP1, WWOX, PWP2, WBP2NL, SPCS3, GRB14, PTCHD4, MPPE1, GET1, ZNF589, TTC12, EML4, CKAP2, ST6GAL1, ZNF37A, LRRC37A2, COL28A1, FAM153A, FBXO27, APIP, YJEFN3, BTBD16, ITGB3BP, OPRM1, POLE2, ALG6, DPH1, FRAS1, COMMD6, PCDHA9, RRP15, MYSM1, MKNK1, PDZRN4, MKX, CCDC163, ZNF429, VWDE, STRC, SCN1A, MAP2K5, TDRD5, FLOT1, FARP2, IFT88, ZSCAN18, ZNF496, ATG10, PRSS55, SLC35F5, C12orf60, XKR9, APOLD1, MPP2, C3orf52, CLIC5, ATP2C2, ADAMTSL3, SHTN1, XRRA1, HLA-DPB1, PCOLCE2, PKD1L1, ZNF100, NRG4, CD55, TNNI3K, PDE1A, NPHP3, RNF175, FTCD, TSPAN2, MAEL, FEZ2, SPECC1, CCDC32, LCA5L, CERS5, CA3, SCAPER, WDSUB1, PDE5A, ZSCAN26, INPP1, LPIN2, STYK1, KLHDC4, RPS26, TOGARAM2, VAT1L, SPINK9, ZNF273, CCDC82, CD46, PHACTR4, NPIPB2, SPAG1, SEC31B, ITGA8, MUC20, SFI1, TTC3, CPAP, TOM1L1, DRC4, DDX11, ADGRV1, ZNG1B, ARL17B, MYO6, SLCO4C1, TPM2, CDC16, FBN2, NMRK1, GLIPR1L2, KNOP1, ZNF544, ANKDD1A, SRA1, CYP2D6, IGFL4, GSTM3, HSD17B13, DNAH7, NAPG, CENPP, DEMA1, ALLC, CATSPER2, TRIM69, LEKR1, RPN1, METTL27, PCM1, TXNDC15, HLTF, GALNT3, SESTD1, SIRAL2, MYRFL, PRPH2, CLHC1, SPATA7, GOLGA8B, GAA, SH3D19, LYSMD4, NPIPA5, ADAMTS20, MARK3, INVS, LINS1, PDPK1, KANK3, COLEC11, TTC21A, RIBC2, GUCA1B, GSAP, EEF1AKMT3, EFHB, PSMD13, TBCE, SCARA3, NAPRT, HSPA12A, HLA-A, SLC30A10, ULK4, SNX19, SMUG1, POC5, HLCS, LRRK2, PILRB, CDH1, MAPDA, EIF5A, SPARC, CNKSR1, ZNF266, DBF4B, ADK, LSM6, DYNC1I2, PIWIL2, ACYP2, CCDC125, SNX8, RABGEF1, TBC1D3D, SUMF1, SAXO2, HLA-DMA, MGAM, ZDHHC11, KANSL1, MEIKIN, ARL17A, CEP164, TRPV2, ZDHHC21, ART3, STEAP2, GSTO2, MFAP3, ZNF83, RHD, TMPRSS7, MSH4, ANKRD18B, C9orf72, PACC1, LEFTY1
Column: media-2.xlsx-Data_S15-SST_SST_Chodl

Genes (347): HLTF, POFUT3, TOM1L1, TMEM50B, POLR2J2, NSF, ZFP69, TSBP1, ZSCAN26, NPIPB2, SCFD1, MGAM, NPIPA5, VPS53, ZNF565, CALCB, RHPN2, DNAH7, ZNF589, CYP2D6, COBLL1, B3GALT5, LTBP1, CCDC60, TMPRSS7, PLSCR1, NEK1, CLEC18A, NAPG, FRMPD1, C12orf60, CHRNA5, TNNI3K, FAM171B, EFHB, RHD, ZNF100, KPNA6, TCEA3, INPP5B, RIMS2, BTN3A2, ZNF718, LARS1, TADA1, CERS5, DDX11, CDHR1, AGBL1, KIF13A, HLA-DOB, SLC9A9, TXNDC15, PLCL1, CDC42BPA, ZC2HC1A, CRB1, RUNX1, CTBS, NPHP3, CPAP, ARL17B, SHTN1, DEAF1, FOXN2, RAPGEF6, PPM1A, MSH4, DAAM1, MEIKIN, WBP2NL, CFTR, RNF144A, ST6GAL1, PDE8B, MFAP3, SUMF1, KLRD1, ZNF708, CCND3, PCNX1, RABGEF1, FARP2, HGFAC, ANKRD18B, LANCL1, SNX16, ALG6, HELB, TTC3, FGFR2, CCDC32, ADK, ERICH1, ZNF273, ERGIC3, RPS26, C9orf72, GNB3, KNOP1, DEMA1, ZNF727, HLA-DMA, HLA-DRB1, CACNA2D1, SCRN3, ZP3, LRRC37A, RRP15, FGFR1, MARK3, FBXO7, CKAP2, GSTO2, LIAT1, LRP2BP, APTX, COMMD6, PRSS55, CENPP, SCAPER, SKA1, ZDHHC21, CWF19L1, DBF4B, PILRB, TBCE, ABCC8, RGS14, PTH2R, ULBP2, PHACTR4, IFT88, CFAP119, TAFA1, LGALS3, RIBC2, MYO15A, TIPIN, NAPRT, DPH1, ZNF135, CCDC141, WWOX, CCDC82, PM20D1, ZNF544, EEFSEC, ULK4, SLC68A1, NMRK1, TTC12, ATG10, XRRA1, PIGP, ACYP2, FN3K, DRC4, EFCAB13, PRPH2, ZKSCAN1, MGRN1, GOLGA6L10, RWDD2B, STEAP2, FANCA, EVI5L, IRAK3, PLEKHH1, PAPSS2, SLC20A2, SV2B, CCNB1IP1, RPN1, WIPF3, TTC23, ENPP5, TDO2, KANK3, GOLGA8B, SLC46A2, FZD6, PNPLA7, PCM1, GLIPR1L2, ZNF429, NQO2, HLCS, FAM153A, CD55, EXOSC6, SAXO2, ITPR2, PDE1C, EXOC2, ADGRV1, FBXL7, EML5, ZNF682, CDON, COLEC11, LYSMD4, APOLD1, ASPN, TPM2, XKR9, PHLDB3, RNF39, PLEC, PI4K2B, HLA-C, PPHLN1, SNX19, CDC7, CCDC163, NCOA7, ZNF566, COL28A1, SLC46A3, KLHDC4, MRAS, MERTK, RFWD3, ARHGEF10, WASHC2A, XYLT2, LSAMP, LCA5L, TOGARAM2, SPX, TSPAN2, PCOLCE2, DPY19L2, SLC12A5, NSRP1, GALNT13, ADAMTS19, PKD1L1, MUC20, ACOT1, SLC2A14, PRPF40B, LINS1, GLDN, PCDHA9, CLIP4, IQANK1, ALG8, GET1, ALLC, RNASEH2B, DRC8, ANXA11, ZNF37A, TDRD5, SLC7A9, CORO6, CCDC27, P2RY14, KRABD2, TAP2, TMEM220, MAGI1, SESTD1, HLA-DQB1, TRIM69, GCFC2, MPPE1, ZNF670, SIRAL2, DDX59, UFSP2, BTBD16, TMC5, GLB1L3, PRPSAP1, CTSS, TRPV2, ZSCAN31, FAM120AOS, SNRPA1, HSPA12A, LRRC37A2, HPSE2, FPGT, GAA, KLRC1, MAPDA, RSRP1, PDXDC1, COPA, FAM114A2, PDLIM4, LMOD3, INTU, SPATA7, GRIN2A, PDLIM5, SNX8, MEIOB, DSCC1, PER2, METTL27, GSTM5, POLI, NRG4, KCNN4, MYO6, KANSL1, IGFL4, NUP42, HLA-B, ARL14EP, ADRA1A, DYNC1I2, SRA1, ADAMTS6, APIP, CEP164, CLNS1A, FBXO27, PACRG, OPN4, ITGA8, CA8, ABCB4, CAST, RNF175, ITGB3BP, INPP1, BOLL, EXT2, ARL17A, LY6G5C, CD46, POLE2, CFAP210, DSE, ZNF420, SLC5A4, FTCD, PRH1, PWP2, SLC35F5, HLA-A, FAM162B, SERPINB6
Column: media-2.xlsx-Data_S15-Vip

Genes (844): XRN1, DHRS12, THADA, ASNS, RGMA, MRPS18C, ERICH1, CEP41, NSMCE4A, ELAVL4, PIGG, PSMB3, GOSR2, PWWP3A, NDUFAF8, CFAP68, ZNF124, ARSG, VPS13A, ZFAND2A, SERAC1, ING5, GAA, MBOAT7, ZNF583, SETBP1, CREM, DOCK7, GSTO2, MCM3, FBXL2, GLS, ITSN1, XPR1, OGFOD1, PDLIM7, TMEM14B, HERC3, SHISA9, NDUFAF5, NETO1, ZFYVE16, EDRF1, STK32C, HP1BP3, TAOK2, SDK1, RAD51D, ZNF33A, RIPOR2, SPECC1, CARD8, DCAF1, NDUFS2, ZFYVE28, ABCA5, GON4L, MRPL21, DEF8, BEST3, RFX3, LARP4, KHDRBS1, ZKSCAN1, SCOC, RBM39, LRRC27, GRIA4, POMGNT1, LHPP, ZBTB1, TMEM179, STARD4, RNASEH1, TACC1, SLC46A3, TESC, EMC4, LCORL, RBM4, KCNK9, CFLAR, SYT15, MUTYH, MAP4, HIVEP3, WTAP, GUK1, NDUFA12, PRPF3, PET100, NTRK2, CDKL1, NUP160, TMEM41B, NEUROD1, PDCD6IP, PCMT1, CMSS1, KIF1B, GABARAPL1, TPM1, CFAP221, ZFP64, B3GALNT2, ZNF365, ZNF576, FBXL18, RBCK1, TMC7, NRP1, CEP63, IDH3B, CNST, SOD2, THYN1, SLC25A36, SLC30A4, PDLIM5, IFT88, LYST, RWDD3, MAX, SGSM3, PIP5K1C, ABCC9, TBC1D20, GDPD5, MAP3K13, DPP6, MRPL35, MTERF4, TMED4, ASTN2, TNIK, UBE2E2, CAST, RSPRY1, MED22, PSPC1, ATF7, DLC1, MINDY1, PGM3, ERBIN, ZNF620, SYNGR1, KCNH2, GRAMD1B, USP49, DNAJB14, MARK1, ZNF383, PCCA, PTGR2, NIF3L1, SRGAP2, IGSF8, CFL2, ASPSCR1, PVR, ZNF420, AZI2, NME7, ZNF519, IFT74, PLPBP, SEC61A2, TMEM50B, BRAF, C1RL, ACHE, PDCD10, TAF5L, FLRT3, SNAPC3, CDH6, PCDH9, SEM1, AGAP1, TECPR2, BEND6, PHF12, USP33, ZFR2, ZMYND8, RAD51C, CREBRF, RBM19, DOCK9, NREP, CHD2, NPC2, SAMD12, NGRN, SERP2, IFT52, SCN1B, ERV3-1, TMEFF2, MCF2L, AGAP2, MORF4L1, TMPO, ANKRD44, LRATD1, JMJD6, NF1, ATP5IF1, DPP10, NFIB, NTRK3, TBC1D7, EARS2, CTNNAL1, WDR20, ADAMTS4, BACE1, ZNF429, ERBB3, HOMER3, COMMD4, ASXL1, NDUFAF1, LZIC, OTUD7A, SLC39A6, ATP2C1, MTRF1L, ATF7IP, SPAG8, MED27, MAPK9, SUMO1, DMAC2L, SNRPD2, RGS12, NDUFA10, PRXL2A, PPHLN1, JAM3, GDAP2, MRPL55, DDHD2, TCAIM, NDUFB5, PPP1R7, BLZF1, RFX7, SLMAP, SCARA3, LCOR, RIMKLB, RC3H2, ZNF394, ZNF254, L3HYPDH, NUP98, GUF1, HNRNPA1, AGBL3, SENP7, ZNF641, CZIB, SH3YL1, ADAMTS13, ATM, DCAF16, PHTF1, ATP2B4, NMRAL1, ARK2C, LETM2, MT1E, CLNS1A, ZNF577, SAMHD1, ERCC6, UNK, BLTP3B, ZNF518A, ATP13A2, FAN1, TMX3, PCMTD1, PRDX5, FAHD1, DEAF1, DYNLRB1, RNF144A, AFAP1L1, HMGCLL1, NFASC, ST8SIA4, NISCH, NFKBIB, CHRD, PCNX2, ZNF451, ZXDC, VPS13C, EIF3B, PHPT1, MAP6, RPP21, ZNF875, DIXDC1, NCEH1, KDM5B, DIS3L2, MDM2, HAGH, SNX18, ZNF138, FILIP1, LRCH3, TAOK3, LUC7L3, NF2, SRP19, DGKB, SARNP, RPL26, GREB1, BLOC1S1, COX18, NMNAT3, DCAF8, IFT25, STX10, POU6F1, SPATA13, DSCAML1, ATXN7L1, LACTB, SH3GLB2, NSD3, GNAS, MCM8, BTBD7, FGD4, FAM228B, GDA, SRSF3, RO60, DCLRE1C, TM2D3, ZNF454, NCAM2, RSRP1, FANCM, FGFR1OP2, BEST1, LDB2, PNISR, SON, VPS50, FBXO34, BCAP29, CDC42, DIPK1A, ZNF726, WDR27, KBTBD12, SLC38A1, GPATCH2, WDR4, NSA2, ITGB1BP1, ZNF226, TCF12, PILRB, SLC35F5, ZFAND1, PCBD1, ZNF718, TMEM161B, LLGL2, INTS6, WDSUB1, ZMYM5, AKNA, TRABD, SLC22A23, DIP2A, DPM3, EPHA5, NOS1AP, SLC12A6, PDE1A, ZNF787, ZNF407, DUSP28, KALRN, ISCA2, AIG1, RPP14, ZNF7, STMN1, MRS2, ARMH4, TNFRSF11A, PPFIA1, TADA3, SULT1A2, NOVA1, CLN3, TDRD3, MROH1, LGI1, TOR1AIP2, EEF1E1, SUSD4, PRKAR1A, USP15, LRRFIP2, TIPRL, IFNAR2, NTM, ATP8B2, NDUFAF7, TCTN1, UBL5, AK9, MUS81, TMEM126B, DISC1, DIDO1, MBP, PGAM1, FAM13C, AUTS2, MTCL2, ERCC6L2, PPP2R5C, ADAM15, ZNF175, ATP6V0B, FIP1L1, ZNF33B, CCL28, FLCN, FAAP20, LIN7B, SLC9B2, ACTL6B, BOC, SPOCK3, HSD17B7, PLA2R1, UPF3A, ZNF493, ASIC3, CEP250, PRMT7, ZNF280D, SPMIP6, ALDOA, PNKD, TVP23C, CCDC57, MTX2, CCDC32, CNNM2, NUDT16, CHCHD3, ADAM22, GPN1, GCAT, CA11, ALKBH6, FKBP11, FUBP1, SPATA33, XYLB, CAPZB, RMDN1, VSTM4, RPL28, MEF2C, CRTAC1, DCP1B, PSMG4, RABL6, PPARD, EDF1, SPTBN4, DALRD3, RPAIN, ERAP2, INSIG2, IGFBP7, SERGEF, PDE1C, POP5, DTNB, ADCY1, TFB1M, KHDRBS2, NAA40, ATP10B, SNCG, LRCH4, RNASEH2B, FLYWCH1, HIP1R, CREB1, JHY, ALG8, LAMTOR4, PPIE, ZNF841, ENOX1, AK2, SLC44A1, YWHAE, NAAA, IGF1, PCDH10, GTF2H2, CXCL12, IST1, BAG6, ZNF655, ZNF626, SLC41A3, RCOR3, COX15, CA8, CAMTA1, DYRK1A, RGPD6, LSS, RPL27, FYTTD1, RNF103, ZNF846, DNAAF4, SPACA9, SUGP2, ABCB5, FERMT2, USP4, ATRN, PACRGL, BORCS8, ABHD18, NEMF, SFXN4, KNDC1, PPARGC1A, RNF213, TMEM8B, FEZ1, ANKHD1, RPS3A, ITPRID2, YWHAZ, UBAP2L, CARMIL2, TCOF1, ZNF544, ATP5MC1, KLF13, ANXA11, FNIP1, SRI, ZNF680, UBR2, TUSC3, RPGRIP1L, CNIH4, FBXL4, PDXDC1, VPS53, UBE3B, ACTG1, TATDN1, METTL17, PPOX, RNF214, RNF180, MAST4, PPM1B, LIMS1, IGSF10, MBD4, USP48, NOP56, NUCB2, PIN1, NPRL3, ZEB2, MYO19, MSI2, UBE2V1, PPP2R3C, SVIP, GFOD1, ACYP2, ZNF343, RASGEF1A, TMA7, RPS27, LRRFIP1, SPTLC1, HSPA8, ANKRD30B, SERPINE2, SLC25A3, SCP2, RPS20, MAGI1, UROS, ZNF585A, SNRNP35, NEK4, PPP2R2B, MISP3, TVP23A, CPT1A, RECK, LMOD3, LRCH1, CRELD2, BRD3OS, TSC2, SCARB1, PPP4R4, NAP1L1, DSE, PPT1, PTPN11, DNAJC4, NSD2, ZC3H13, SCLT1, TMEM219, HRAS, ST6GALNAC4, ELOB, SLC36A1, ZNHIT3, FGFR2, MIER1, ZC3H14, INF2, TNPO1, SLC39A14, MVB12B, ASCC3, SNX13, EXTL3, RMND5B, FAM234A, RCBTB2, CDH3, CDC14B, DGKI, ERAP1, LRRTM4, MRPL33, LARP1B, HM13, GPATCH2L, PNO1, PTDSS2, MGST1, COPE, CNOT10, SENP8, EMC2, TXNL4B, ZNF678, TCEANC2, EIF4G3, MAPK1, COX4I1, USP54, COA8, EWSR1, ENDOV, INPP4B, VTI1A, MAMSTR, IDH2, NECTIN1, MEF2A, NAPRT, NDUFS7, SYNCRIP, RFXANK, GPSM2, ACP1, SERINC5, FBXW7, USP45, CFAP298, NIPAL3, RXFP1, PDLIM2, USP28, LYPD6, C11orf71, KIAA0586, SUN1, DTNBP1, ADCY7, SPEF2, ZNF141, NQO2, GVQW3, NR1H2, ARSB, GRK4, GLIPR1L2, GPX4, MGAT4C, POM121C, HEXA, DCTN5, NOL7, HPS4, ICE2, CAPRIN1, PAPOLA, CEP15, RBL1, COMMD10, ZNF385B, PANK2, RAPGEF5, RBIS, RBBP8, ZDHHC4, GET1, HMCES, GALNT11, CFAP298-TCP10L, SLC2A11, RARS2, GTF2E2, PHF24, EPC1, WDR59, NRG1, MRPL43, CD200, LEPROTL1, TMEM25, ZDHHC14, EIF3K, PLEKHA5, BIN3, CATSPER2, TET2, KLRD1, FRMD4A, ZFP82, PSME1, CHCHD10, ZNF773, ZNF320, PPM1A, ZNF638, KTN1, SLC33A1, ATP5MC2, SLC9D1, ATP5F1A, CCDC157, GTF3C3, ITSN2, KCNA3, GIT2, ITPK1, ZNF184, COX7A2L, NIPBL, LMBR1, SLC25A48, ITFG2, SRPRB, PRIMPOL, SS18L2, NDUFS1, RANBP1, IP6K2, SPG7, PRP4K, RPS9, CNKSR3, RNF212, PHACTR1, COX7A2, PSMA1, MRTFB, DNAH14, CACNA2D1, EPB41L4B, ASPH, PDCD2, MCHR2, CCDC180, KIAA1328, PDK1, RBFOX1, ZNF568, IFT20, ATRIP, CHST15, TRIM37, NUDT14, CEP44, KIAA1958, FRMD3, DCAF7, OBSL1, NDUFA7, PTPRJ, USP20, GDAP1, PHLDA3, MDFIC, DENND5B, CEP85L, HHIPL1, ZNF529, ARL10, TMEM120A, AFG2A, BRWD1, QSOX1, SETD4, CC2D2A, MCM9, POLR1D, RIMS1, PDS5A, EPHA6, KLHL26, SCD5, PJVK, MRE11
Column: media-2.xlsx-Data_S16-geneId

Genes (329): GIGYF1, SYBU, TRAPPC6B, ADAMTS6, MYOM2, ECE1, RGS12, WDR64, CAPN9, PHRF1, TDRD5, PPP1R3B, DISC1, CNTNAP4, ADCY3, FBN2, C9orf72, HEPACAM, SLC12A5, RGS6, INTS10, P2RX5, HLA-A, IKBIP, IFT38, ITGB3, PLA2R1, TTI2, HLA-C, TBC1D31, TIGD7, EMSY, GHR, EPB41, KAT2B, ARSB, LAMA2, DEAF1, PRKCB, MKX, GSTM3, CLNS1A, ZCWPW1, DGKH, DBN1, FGF23, SLC45A1, NUDCD2, GSTO2, SLC13A1, PER2, MX1, SYNE1, PRKCA, DDX18, GALNT8, RAI14, RAC1, CRYBG3, DRD4, HIC1, HLA-DRB1, LLGL1, COL6A2, SLC38A10, CYP4Z1, TRPC6, GCLC, MAST4, ERCC5, AVEN, SCN9A, GREM2, APP, SLC1A2, WWOX, NFE2L2, SPARCL1, ZNF565, FRMD6, MYBPC1, SCN1A, CDK19, FBXO7, ULK4, CADM2, NT5DC1, SLC2A9, MAPT, FRMD4A, TBCK, ADCY2, USP45, PTPRM, RAD21, PREX1, ARMC9, CEP290, CTTNBP2, CUX1, VAV3, CR1, MZF1, RRP1B, GPHN, UNC79, KIF25, SEMA3C, ADD3, TET2, BAZ2B, DGKB, GRIA1, ALG6, PPFIBP1, LDLRAD3, IL7, BCHE, DHX8, TERT, PRICKLE1, CDH18, FOCAD, CTSS, COL11A1, SLC2A13, GNPTAB, SPECC1, PCED1B, EVI5L, IL33, RANBP17, HLA-DRB5, GRIN2A, IL12A, TFCP2, FHOD3, SRSF11, SLC2A14, TAP2, LRPAP1, ATP7B, TNFRSF13C, NOS1, PHC2, KMT2C, XRCC5, NRG1, COL28A1, MEOX2, RFX2, AFG2A, CLOCK, TRPV1, MAPK3, LEPR, CIB2, LAMC2, KCTD6, DIS3L2, CD36, CYP2D6, GRIK2, SPTBN1, AGBL1, ITPR2, EIF2AK2, RUNX1, DHCR24, TRAK1, CASS4, TULP4, LPL, MED12L, ANKFN1, SYT14, MET, RIMS2, ESR1, NOVA2, DCC, SNX19, LARP7, SOCS2, EPHA4, EXOC2, CDC42, SORL1, GNB3, RIMS1, CHKB, CACNA1E, VSNL1, TEKT5, TRPV3, MALRD1, KDM5B, PLEKHH2, ASB18, AVPR1A, NLGN1, PRRC2B, OTUD7A, AASDH, AMZ1, CLIC5, LRRK2, PPP2R2B, ARL15, CD44, ASAP2, VAT1L, ALCAM, DDX10, CACNA2D3, SPEG, HECTD4, STAT3, MPP7, UNC13C, HLA-DQB1, MTHFR, ACTL6B, RB1, PTGIS, SGMS1, TEK, KANSL1, MYH10, DCHS2, ASTN2, STH, STT3B, PTPN1, FSHR, KCNMA1, ADGRF4, AGO2, ALS2CL, DNMBP, INTS1, SNX29, ARHGEF3, PDZRN4, PLD1, CACNB2, ABLIM1, ZNF292, HHAT, GSTA4, FAS, E2F1, GPRIN3, RBPMS, GAB2, ARNT2, CENATAC, ERBIN, RPS6KA2, PEX5, SYN3, RGS7, KIRREL3, PAPPA, GSTP1, TRPC4AP, DPP10, PRKD1, ZBTB20, ERCC2, DAPK1, TFDP1, ADGRB3, SEC31A, NRXN3, MEFV, ADGRV1, MYO5A, ADAMTS19, PLXNA4, KCNQ3, CARMIL1, MYO9B, NRXN1, ERCC4, ITGBL1, ALOX5, PACS1, FAM171A1, HNRNPD, PDPK1, APTX, PAK1, BRAF, NALCN, UCHL1, PGBD1, LHPP, NEDD9, WDR11, DNMT3B, LSAMP, ADAM10, HSPA1B, SUN1, ARSJ, PRKCD, TRANK1, TOP3B, GRM7, NTNG1, PTK2, PPAT, ANKRD44, FAM184A, MACROD2, ASXL3, RERE, LMBR1, DDHD2, MBD5, TTN, LGMN, FGFR1, THSD7A, ME1, NLRC3, TRPM1, CAV1
Column: media-2.xlsx-Data_S17-Gene_name

Genes (386): IL18R1, SERINC5, SFTPD, ANKRD29, COMMD6, SLFN5, MYSM1, AIF1L, TYW3, STOX1, LCN15, ROS1, BIN3, RHPN2, SESTD1, MROH7, LIAT1, HLA-DRB1, CLHC1, ARFGEF2, MRAS, UNC79, RFTN1, SH3GL2, OTUD7A, EXOSC6, SNAI3, CLXN, GALNT6, ROR2, THNSL2, DEMA1, MEIS1, MED12L, TTC23, RHOJ, NMUR2, PTGIS, MYOM2, SNX19, CCDC125, GLB1L3, STK33, PACRG, GSTO2, LRRC8B, TRANK1, MFAP3, PDE1C, ATP8B4, KCTD7, TMEM50B, C6orf141, MEIOB, POFUT3, GYPE, DGKB, SF3B2, PDZRN4, FARP2, TRMT9B, TRPV2, SUSD4, ST3GAL5, CDHR1, NAAA, KIF6, TMPRSS5, TAF1C, SLCO5A1, RRP15, CD53, SPINK9, RWDD2B, SDCCAG8, CACNB2, GLIPR1L2, SFI1, KNOP1, SRA1, ARL14EP, CRHR1, FOXN2, FAM163A, CCBE1, SMC2, SNORC, EXOC2, CPNE8, SLC9C2, ADAM10, LATS1, ADAMTS18, ABO, DPH1, PRPH2, CAPN9, RBM6, SLC36A1, ARHGAP31, SPIDR, SLCO4C1, HHATL, HELB, VPS53, JAZF1, PXYLP1, EEF2K, FTCD, IGFBP7, THBS2, DSCC1, LPCAT2, COL5A2, STRC, MRI1, EFHB, CRHR2, EFCAB6, GPR83, ADGRV1, PEAK1, RNF175, RNF157, CRYM, P2RY14, APOLD1, CCAR2, CLBA1, PAK1, CADM2, ZNF589, DEAF1, PTGER3, CERS5, NOS1, IQCJ-SCHIP1, RGR, PDE1A, EFCAB7, ZNF266, ADAMTSL1, CPB2, COL24A1, KIF25, GALNT18, TMEM26, CCDC93, WWOX, FN3K, MKNK1, SPATA7, GCC2, MGAM, TMEM132E, SERPIND1, DYNC1I2, RABGEF1, PILRB, TTC3, ROR1, GAB2, NCOA7, SHISA4, UBE2E2, SACK1H, GALC, GPNMB, ZNF100, TMEM268, UBE2F, VWDE, ANKRD10, ATG7, STMN4, CCDC171, DEPTOR, ADAM32, ZNF565, CDC7, APPL2, ARHGAP27, ADD3, SPATA1, AFAP1, PPFIBP2, CLIP4, CENPP, USP40, GPR55, NMRK1, ZNF786, ATAD3C, ZNF273, FLOT1, APIP, GAA, TIPIN, GPR180, LIMD1, MYO9B, SPTSSB, DNALI1, PELI2, CFAP206, TYW1, INTU, FREM3, KIAA2012, ZNF208, TRPM3, MED4, VIPR2, HLA-A, TAB2, MARK3, ARHGEF10, FAS, DPYSL5, EFCAB13, TNKS, OBSCN, CYBRD1, CA8, CTTN, ALG8, SRPRB, CD46, CWF19L1, CLPSL1, TBCE, FSHR, SLC68A1, WSB1, ACYP2, MAPDA, MET, UVSSA, KLKB1, BCHE, IL12RB2, ARHGEF11, CCDC122, YBX3, PLA2G7, NRG4, LINS1, GHR, EYS, PRSS55, NKAIN1, ECM2, SGMS1, TPM2, GSTM3, SUSD1, MAPRE2, GLT8D1, EIF2AK3, MTUS1, CPM, AKIRIN1, TGS1, GLT1D1, PHACTR4, GALR1, CHRM5, RNASEH2B, ST6GAL1, ANKRD18B, SLC27A1, INTS10, CTSS, LDB3, ENOX1, CABCOCO1, XRRA1, LSM6, ALMS1, AGT, SLC35D4, XYLT2, XKR9, FAM120AOS, NAPG, DNAH7, BMPER, PPHLN1, FRAS1, KLHL1, OPN4, PTN, TRIOBP, PRB1, SYT10, DDX11, SNX29, STAT4, RPN1, GALM, DIS3L2, CCDC88B, PLEKHH2, ITGA9, VPS9D1, RIT2, PRSS3, TRMT10B, MYO1D, PLEKHA7, TAF4B, LRRC2, TYW1B, USP53, FBXO7, BDKRB2, IL33R, KLHDC4, C11orf42, COL6A1, NEK1, INVS, RASSF5, ZDHHC20, ESR1, RPS6KA5, NFKBIZ, ST6GAL2, LDLRAP1, PLPPR1, SPATC1L, LRRFIP2, LMO7, PSMD13, ZKSCAN1, C9orf72, ABCC5, BOC, BBS9, CCDC158, ANKRD27, SCAPER, RCBTB1, CCDC32, SLC27A2, COLEC11, SF1, ZNF365, ANKRD18A, COL19A1, TBCA, FHOD3, SLC12A8, ZNF718, RANBP17, PRKCA, TDRD5, OGN, SLC35A1, ZNF415, CDON, STUM, KCNMB4, SDK1, MYO5A, RNF8, ADCY3, ZDHHC21, DPY19L3, EYA4, PILRA, TARS3, HBS1L, ADAMTS14, ALDH8A1, ZNF334, GRAMD1C, KANSL1, HFM1, AS3MT, CDK10, MAEL, PEX6, RAPGEF3, GLDN, CHL1
Column: media-2.xlsx-Data_S21-eqtl_Gene; media-2.xlsx-Data_S21-GRN_TG

Genes (408): PBX2, LCOR, TP53, MEF2B, ETS1, RARA, ATF7, GLIS1, ZNF148, CREB3, VSX2, STAT6, NEUROD4, LBX1, SMAD4, ARX, LHX6, ZNF740, ASCL1, SPZ1, TBX5, INSM1, EOMES, PLAGL1, MTF1, LHX4, ZNF362, JUNB, ELK1, MEF2C, SMAD2, PPARA, POU3F3, SP6, ESR1, KLF11, ZNF263, NEUROG3, BCL6, NFE2L1, ATOH1, CEBPB, TCF12, KLF15, CD59, TCF23, KDM5A, KLF9, FOXP4, TCF21, TFDP1, MAFK, ASCL2, RXRA, FOSL1, NFIL3, SOX30, TFAP2A, ZNF143, NEUROD2, SRF, PGR, NOBOX, ZBTB26, ZBTB33, TCF4, RFX7, WT1, ESR2, ZNF528, ZSCAN4, ZIC4, ELF1, ZNF24, SP7, ZNF317, FOXJ3, SMAD3, TFEC, BATF, GABPB1, PML, POU6F2, HLF, EP300, ZBTB6, SP4, MNX1, ZNF136, SOX17, TFEB, FOSL2, PPARG, RFX2, RUNX2, TWIST2, NR0B1, MAF, POU5F1B, E2F4, PKNOX1, BHLHE40, PAX7, FLI1, HDAC2, HLTF, TBX4, GLI3, PPARD, BACH1, RFX3, IRF3, NRL, TFAP2C, BRCA1, ZNF281, NR2F6, ZNF16, ZNF202, TBX10, ZKSCAN5, GLI2, NFYA, AR, YY2, ZKSCAN1, HIVEP1, USF2, ERG, RREB1, NFATC2, SP3, ARNT, ETV5, THRB, TBX19, PROX1, SOX9, MEIS2, PURA, RFX1, POU3F4, ESRRB, FOXP2, YY1, GTF2F1, TCF7L1, KLF1, ZNF189, ETV6, CREB1, SPIB, IRF4, TFAP4, ZFY, CREM, POLR2A, ETV1, BPTF, SP9, ATF6, MAZ, STAT1, BHLHE41, PKNOX2, UBP1, ONECUT2, ATOH7, TAL2, ZNF684, BDP1, POU3F2, TBR1, ESRRA, NR1D1, RCOR1, SP5, TAL1, JUN, NR1H2, TEF, NR6A1, MXI1, EBF1, TCF3, KLF4, ATOH8, MEF2A, KLF3, NR2C2, KLF12, BACH2, CEBPG, NR3C2, STAT2, ARID2, TBX20, ZIC1, NR1D2, KLF16, FOXK1, SETDB1, SOX13, POU3F1, JDP2, ZBTB18, KLF2, NFYB, FOXO3, FOXO1, LMO2, OLIG2, CEBPA, EPAS1, CENPB, ZFX, SOX3, ESRRG, TAF1, SOX11, KLF5, HEY1, NFAT5, ZIC5, ZNF91, ZEB1, TEAD1, STAT5B, HSF1, FOSB, TCF15, SOX12, ZMAT4, ZNF384, ELF2, FOXP1, BHLHE23, MEIS1, ATF4, ZNF713, TWIST1, RFX4, IKZF2, TFAP2B, HNF4G, SRY, NEUROD1, NR2F1, RORA, PRDM1, SOX2, ZNF135, THAP11, IRF9, EGR1, PBX1, ETS2, TBX1, SCRT1, SP2, RARB, BHLHA15, SP1, SOX5, TCF7L2, NPDC1, ARNT2, PBX3, RARG, NR4A2, FOXK2, NEUROG2, HSF4, ZBED1, NFE2L2, CREB3L2, HINFP, NR4A1, NFATC3, BHLHE22, GABPA, NEUROG1, HSF2, MITF, LYL1, SOX4, RUNX1, NFYC, SOX15, DNMT3A, ATF1, ATF2, KLF10, BRF1, FOS, MYF5, NFIB, ZNF282, SREBF1, ZNF75D, ZNF682, NFE2, MAFG, SMARCC1, NHLH1, ZNF350, ZNF75A, SOX10, POU2F3, KLF8, PAX6, IKZF1, FOXN2, EGR3, TFAP2D, EGR4, EGR2, CUX1, E2F3, NR3C1, ZNF449, RELA, SCX, SPI1, NRF1, KLF13, RFX8, ELK4, SP8, MZF1, MYOG, BCL11B, ZNF460, PTF1A, ZBTB14, ALX3, RAD21, FOXN3, MGA, KLF6, MYBL1, PLAG1, SCRT2, SIN3A, PHF8, PATZ1, MXD4, ZNF341, BCLAF1, MBD2, NFIX, POU2F2, NEUROD6, MYOD1, E2F6, OLIG1, ZNF652, TFCP2L1, SOX18, RXRG, RXRB, REST, DBP, CHD2, NFKB1, ZNF140, HIF1A, GLIS3, CTCFL, MAX, CEBPD, SMAD1, ZNF274, SREBF2, JUND, ZNF382, RBBP5, KLF7, MEF2D, GRHL1, THRA, SOX8, POU2F1, NR2F2, CTCF, TBX21, MAFA, IRF1, RFX5, STAT3, ZBTB7A, IRF2, TCF7, SOX6, ZNF410, ZNF219, FERD3L, TAF7, OLIG3, CREB3L1, USF1, KLF14, NFIC, ZSCAN29, XBP1, GLIS2, BCL11A, NHLH2
Column: media-2.xlsx-Data_S21-GRN_TF

Genes (52): EGR1, RFX2, SP2, NFIB, SP1, KLF4, NFIC, STAT1, FOS, MEF2C, SREBF1, RREB1, KLF15, POU3F2, MAZ, JUN, CTCF, MEF2A, ZNF263, ELF2, JUND, ELK4, NFIX, PBX3, NR2F1, E2F4, RXRA, JUNB, SRF, ETV6, EBF1, SP3, ZEB1, BACH2, STAT2, ELF1, POU2F2, PPARA, WT1, PRDM1, IRF1, CEBPB, THRB, KLF5, SPI1, PURA, ASCL1, PLAG1, ZNF148, FOXP1, SMAD3, FLI1
Column: media-2.xlsx-Data_S23-Gene_name

Genes (6): POU2F2, NFIC, ETV6, JUND, EGR1, CTCF
Column: media-2.xlsx-Data_S24-TF

Genes (72): PDGFC, PRSS3, TAC1, WNT5A, VEGFB, UCN, PDGFB, NRG2, NRG4, ANGPT1, NRG3, NAMPT, HGF, WNT10B, TGFB2, PDGFA, BMP5, WNT5B, SEMA3E, IGF1, SEMA3C, SST, TGFB1, EDN1, BMP7, SEMA3D, ADCYAP1, C3, EGF, TGFA, IL34, PDGFD, FGF1, VEGFA, CRH, BMP6, CORT, CXCL12, KITLG, MIF, FGF5, SEMA3A, SEMA3B, ANGPTL4, PTN, FGF2, CX3CL1, NRG1, GDF11, NPY, PGF, BDNF, ANGPTL1, LGALS9, VIP, GAS6, ANGPT2, WNT2B, CCK, PTHLH, CSF1, PSAP, FGF9, ENHO, BTC, POSTN, PROS1, WNT3, FGF10, SPP1, FGF17, GRN
Column: media-2.xlsx-Data_S25-ligand

Genes (55): CRHR1, NUCLEOLIN, SDC2, NTRK2, CDH11, PLXND1, CDH5, MET, GPR37L1, VIPR1, EDNRA, FGFR1, FGFR2, PDGFRB, PARD3, ACKR3, FZD3, CX3CR1, IGF1R, SDC4, TEK, AXL, CCKBR, PTPRZ1, EDNRB, HAVCR2, MCAM, TYRO3, C3AR1, CSF1R, MERTK, FZD4, ALK, FZD6, VIPR2, FGFR3, SDC3, GPR37, TACR1, NPY2R, PDGFRA, ERBB3, KIT, ERBB4, CRHR2, PTH1R, ADCYAP1R1, GPR19, EGFR, SORT1, INSR, NPY1R, FLT1, PTPRC, SSTR2
Column: media-2.xlsx-Data_S25-receptor

Genes (44): AP1S2, UST, TOPORS, CHORDC1, STAT4, RASGRF1, MGAT3, ERP29, KNDC1, TCF7L1, GOLT1B, TRAPPC13, ACTR2, GPATCH4, IRS2, TPM3, RASGEF1B, SST, RASD2, KIF9, TMEM175, KRAS, PDE6B, SH3YL1, REEP2, UBC, TSR2, DNAJC5G, PAK1, GPR158, SPDYE3, SNPH, AK9, EFNB3, ATP1B3, SNRNP25, TSPAN7, CCNYL1, NEDD9, WSB1, ADAMTS2, IL18, GPCPD1, PRNP
Column: media-2.xlsx-Data_S28-Gene

Genes (55): RBM26, SREBF2, HIVEP2, HSPD1, HIF1A, NFATC3, NR3C1, AKAP6, INPP4B, HSPE1, EPAS1, NRF1, NR4A3, BCL11B, STAG1, RC3H1, ZEB2, MEF2A, TCF4, POU2F1, NSD3, TEAD1, HSPA9, YBX1, ZEB1, ARNT2, PBX1, NDUFA13, PTPRK, DGKZ, KLC1, BRINP2, ARID5B, KMT2E, RFX7, PHF21A, SOX9, OLIG2, ZFX, BCL6, HMBOX1, SRPK2, STAT5B, RORA, NR3C2, MSANTD2, BACH2, CUX1, SF3B2, CREM, FUBP1, OLIG1, MEIS2, RFTN2, GLIS3
Column: media-2.xlsx-Data_S30-Unnamed_1

Genes (36): OSBPL3, SOX5, ELF1, ID1, UTRN, TCF4, TCF12, FKBP8, RORA, BPTF, CREB5, FLI1, RFX3, ZEB1, FOS, JUN, HES4, LINGO2, HIVEP3, ESRRG, NPAS3, MEF2A, RBPJ, ANGPTL4, ATF6, ELF2, EPAS1, FKBP5, COBLL1, NFIA, GPNMB, ZNF148, OLIG1, NFIB, CX3CR1, SREBF2
Column: media-2.xlsx-Data_S30-Unnamed_7

Genes (85): UBE2L6, SFMBT2, PRKCE, HIVEP3, RFX3, CAMTA1, POU2F1, KDM2B, FOS, FAM221A, NABP1, INSM1, YY1, MAP3K20, CEBPG, NR1D2, ATP2B4, EPS15, VPS36, ARX, OLIG1, PSME3IP1, USP33, FAH, ESRRG, FOXK1, WDR1, SRGAP1, SPAG6, DNPEP, NFIB, NEUROG2, KCNE4, PTH2R, TGIF1, GLIS3, CUX1, BHLHE22, NFIA, NR2C1, REST, GPRIN3, BACH1, RHOBTB1, KLF6, ZEB1, HERC5, SLC38A11, KCNS2, SLC35B4, ANKRD6, ATP5F1A, GABPA, BHLHA15, MBD2, ABHD3, PBX3, SOX11, CAMK4, TCF12, BMAL2, CEBPZ, SLC25A40, SMAD1, FOXJ3, NFKB2, MANSC1, ARNT2, TRIM25, TMX4, PGAM2, ZNF350, PRRX1, KLF9, PBX1, HSF2, FOXG1, BCL6, NFATC3, ZBTB6, KCNA1, NEK6, SMIM30, GDPD1, RAP1B
Column: media-2.xlsx-Data_S30-Unnamed_13

Genes (29): KAZN, TCF12, EIF4G3, SRRM1, MACF1, MEF2C, FOXP1, CREB5, NPAS2, LRRC7, LRRC8C, NPAS3, NR4A1, SPATA6, NR4A2, NR3C2, SLC2A1, NEGR1, SLC2A5, RNF220, NFIB, RPL5, FOS, THRB, OLIG1, DAB1, NFIA, SOX5, IGSF21
Column: media-2.xlsx-Data_S30-Unnamed_19

Paper: PMC10983939 (part 3 of 3)
